Paper: PMC10033525
Gene lists read by software from the paper's tables and supplementary files (Rummagene). Names were converted to human gene symbols, whatever the organism studied; row order is not kept.

Column: Table_2.docx-0-Antibodies
Caption: at 4°C for 20 minutes. The catalog numbers of the antibodies were shown in **Supplementary Table 2**  Click here for additional data file
Genes (7): CD19, CD4, CD68, CD8A, IL7R, NCAM1, PTPRC
